Paper: PMC2846212
Gene lists read by software from the paper's tables and supplementary files (Rummagene). Names were converted to human gene symbols, whatever the organism studied; row order is not kept.

Column: v1.xml-Table_1-Gene_Symbol
Genes (15): CCL20, CD59, CSF2, CSF3, CXCL1, CXCL2, CXCL3, CXCL5, CXCL8, IL1B, IL1RN, INHBA, S100A8, SPN, TNIP1
